Source: Rummagene, which extracts columns of genes from supplementary tables. Genes are given as human symbols even where the study used another organism, and not in the table's order.

Genes (8): CASP1, IL10RA, IL18R1, IL1B, IL1RN, NLRP3, PYCARD, RAC2
Column: JEM_20231562_DataS1.xlsx-case_WT_control_NT-Gene_Symbol

Genes (9): CASP1, IL10RA, IL18R1, IL1A, IL1B, IL1RN, NLRP3, PYCARD, RAC2
Column: JEM_20231562_DataS1.xlsx-case_mutant_2_control_N-Gene_Symbol

Paper: PMC11363864
